Paper: PMC11181934
Source: Rummagene, which extracts columns of genes from supplementary tables. Genes are given as human symbols even where the study used another organism, and not in the table's order.

Column: vdae058_suppl_supplementary_materials.docx-0-Gene
Genes (23): ADAM23, ADAMTS9, BACE2, CPXM2, DHH, ECE1, IMMP2L, MGLL, MME, MMP28, NAALADL2, NDRG1, NDRG2, NLGN1, NLGN4X, OTUD7B, PAPPA, PLAT, PRSS23, SCRN1, TMPRSS5, UCHL1, USP32

Column: vdae058_suppl_supplementary_materials.docx-1-Gene_Symbol
Genes (45): ADAM23, ADAM28, ADAMTS1, ADAMTS4, ADAMTS8, ADGRB2, AGA, ANPEP, ASAH1, CARD8, CASP4, CASP8, CES1, CPE, CPXM2, CTSS, CTSZ, DPP4, FOLH1, GFPT2, GGT5, GZMA, GZMH, GZMK, HTRA3, KLK1, KLK10, KLK6, KLK7, LACTB, LIPA, MME, MMP14, MMP19, MMP9, MUC1, NDRG4, NLGN3, PAPPA, PCSK6, PLAU, PRSS23, ST14, TF, USP46

Column: vdae058_suppl_supplementary_materials.docx-2-Gene_Symbol
Genes (60): ACE2, ADAM10, ADAM17, ADAM19, ADAM22, ADAM23, ADAM28, ADAMTS1, ADAMTS12, ADAMTS18, ADAMTS3, ADAMTS4, AGA, ANPEP, BRCC3, CAPN6, CASP6, CFB, CFD, CFI, CMA1, CNDP1, CPE, CPVL, CTSD, CTSG, CTSO, CYLD, DPP4, DPYSL3, DPYSL5, FAP, GFPT2, GGT5, HTRA3, KLK1, KLK6, LIPA, LIPE, MASP1, MMP15, NDRG2, NLGN3, NLGN4X, OTUD1, PAPPA, PCSK6, PIGK, PLAT, PLBD2, PREP, PRSS23, RHBDF1, ST14, TF, TLL1, UCHL1, USP32, USP9X, XPNPEP2

Column: vdae058_suppl_supplementary_materials.docx-3-Gene_Symbol
Genes (58): ABHD4, ACOT4, ADAM23, ADAM28, ADAMTS1, ADAMTS3, ADAMTS5, ADAMTS8, ANPEP, C1R, C1RL, C1S, CAPN1, CAPN6, CES1, CFD, CMA1, CPE, CPXM2, CTSK, DPP4, DPYSL3, EIF3F, EPHX1, FAP, FOLH1, GFPT2, HTRA3, LACTB, LIPE, MASP1, MME, MMP14, MMP15, MMP19, MMP3, NAALAD2, NAPSA, NLGN3, NLGN4Y, OVCH2, PAPPA, PGPEP1, PLAT, PLAU, PLBD2, PREP, PRSS23, PSMB3, PSMB9, RHBDF1, RHBDF2, TINAGL1, TLL1, UCHL1, USP32, USP46, USP9X

Column: vdae058_suppl_supplementary_materials.docx-4-Probe_Name
Genes (100): ADAM15, ADAM17, ADAM28, ADAM8, ADAM9, ADAMTS1, ADAMTS12, ADAMTS8, AGRN, CASP8, CCL1, CCL2, CCL4, CCL7, CD44, CDH1, CLDN3, CMA1, COL1A1, COL1A2, COL3A1, COL4A1, COL4A2, COL4A6, COL5A1, COL5A2, COL6A1, COL6A2, COL6A3, COL7A1, CXCL11, FGF2, FN1, HAS1, HGF, HIF1A, IBSP, IFNG, IL6, ITGA1, ITGA11, ITGA2, ITGA3, ITGA5, ITGA6, ITGA7, ITGA8, ITGA9, ITGAM, ITGB1, ITGB1BP1, ITGB2, ITGB3, ITGB4, ITGB6, ITGB7, ITGB8, KLK3, LAMA1, LAMA3, LAMA4, LAMA5, LAMB3, LAMC1, LAMC2, MAPK1, MMP1, MMP10, MMP12, MMP13, MMP14, MMP17, MMP2, MMP24, MMP3, MMP9, NF2, NRP1, PDGFA, PDGFC, PDGFRB, PLAU, PRSS22, PRSS8, RELN, SERPINA1, SERPINE1, SERPINH1, TGFB1, TIMP1, TIMP2, TIMP4, TMPRSS2, TMPRSS4, TMPRSS6, TNF, TPSB2, TPSD1, VEGFA, VEGFB

Column: vdae058_suppl_supplementary_materials.docx-5-DEGs_in_implanted_tumor_vs_WT-MSC
Genes (20): ADAM8, ADAM9, ADAMTS1, ADAMTS12, ADAMTS8, CCL7, CDH1, HIF1A, ITGA7, ITGA9, ITGAM, ITGB2, ITGB4, ITGB8, MMP13, MMP9, NF2, PDGFC, SERPINH1, TNF

Column: vdae058_suppl_supplementary_materials.docx-6-DEGs_in_MD-MSC_vs_WT-MSC
Genes (29): ADAM17, ADAMTS1, CCL2, CCL7, COL4A1, COL4A2, COL4A6, COL5A2, FGF2, FN1, HGF, HIF1A, ITGA3, ITGA7, ITGA9, ITGAM, ITGB2, ITGB4, LAMC1, MMP13, MMP3, MMP9, NF2, PDGFC, PLAU, PRSS8, TNF, TPSD1, VEGFA

Column: vdae058_suppl_supplementary_materials.docx-9-Gene_Symbol
Genes (20): ADAM9, BCHE, C1R, CELA2A, CTSB, CTSH, DPEP1, DPP10, ELANE, F7, HGF, IHH, KLK4, KLK5, MMP19, MMP9, PROC, PSMA5, PSMB1, USP11

Column: vdae058_suppl_supplementary_materials.docx-10-Gene_Symbol
Genes (19): ADAM17, ADAM9, CFD, CTSB, CTSH, CTSO, ELANE, FOLH1, HGF, IHH, LTF, MMP19, MMP8, MMP9, PROC, PRTN3, PSMB1, REN, TINAGL1

Column: vdae058_suppl_supplementary_materials.docx-13-Gene_Name
Genes (46): ADAM17, ADAM8, ADAM9, ADAMTS1, ADAMTS12, ADAMTS8, AGRN, B2M, CCL2, CCL7, CDH1, COL4A1, COL4A2, COL4A6, COL5A2, FGF2, FN1, GAPDH, HGF, HIF1A, ITGA3, ITGA7, ITGA9, ITGAM, ITGB1BP1, ITGB2, ITGB4, ITGB8, LAMA4, LAMA5, LAMC1, MAPK1, MMP13, MMP3, MMP9, NF2, PDGFC, PLAU, PRSS8, SERPINH1, TIMP1, TIMP3, TIMP4, TNF, VEGFA, VEGFB
